Paper: PMC12287814
Source: Rummagene, which extracts columns of genes from supplementary tables. Genes are given as human symbols even where the study used another organism, and not in the table's order.

Column: EHF2-12-2898-s001.xlsx-Supplementary_Table_S1-Supplementary_Table_S1_PCD-related_genes
Genes (568): CTSC, ZC3HC1, PDK1, UMOD, ING5, CD70, UNC5B, UBB, MSH2, GSK3B, RNF183, BAG3, PRKN, IFI6, ACVR1, FEM1B, ZSWIM2, DYRK2, CSNK2A1, STK4, PTGIS, AIFM1, DDIAS, INS, YWHAZ, GSK3A, IFNB1, BNIP3, DAPK3, BCLAF1, BCL2A1, RNF41, BMF, ATM, YAP1, PAWR, PTTG1IP, NANOS3, CCK, TNFSF10, PARP2, DDIT4, HYAL2, TP53BP2, TOPORS, PIAS4, MYBBP1A, RHOT2, PELI3, PPP1R15A, ITGAM, GHITM, NONO, COL2A1, BAK1, BCL3, SEPTIN4, BCL2L10, CX3CR1, HERPUD1, BLOC1S2, CYLD, URI1, ELL3, ACVR1B, ERCC6, PHLDA3, PPIA, DNM1L, EYA4, FAIM2, FBXW7, TP53, CYP1B1, HMGB2, NCK2, TRAF2, IFI27, MAZ, MKNK2, NR4A2, TMEM109, TLR4, FIGNL1, ATP2A3, ADORA1, RBCK1, LCK, RPL11, CIB1, NOG, CUL2, MAPK7, CASP12, GSTP1, PTH, MAPK8IP1, ITPRIP, ERN2, BIRC6, STRADB, RPS6KB1, TMEM161A, RTL10, CASP9, UBE4B, P2RX7, TRAP1, IFNG, DDX5, FXN, RFFL, YWHAQ, STK3, SFN, ZNF385B, PDK2, ARRB2, CHCHD10, SFRP1, TPD52L1, TM2D1, YWHAH, JUN, FBH1, FGFR1, BID, PRKDC, CDIP1, MDM2, FAIM, TNFRSF1B, CD38, AR, KITLG, MPV17L, ITGAV, SORT1, SELENOS, SIRT1, FADD, PDCD5, SFPQ, SH3RF1, CRIP1, MADD, PSEN1, SNAI1, TRIAP1, GRINA, STK11, IL1B, SERINC3, GCLM, E2F2, PDCD10, SRPX, IL20RA, MNT, NLE1, SENP1, SP100, HDAC1, TRAF1, BCL2L14, YWHAB, HIP1R, TFDP1, IL6R, DDX47, RPS7, FGF10, MAPK8, BECN1, PTPN1, GSKIP, SIAH1, TPT1, SMAD3, CTTN, PF4, ARMC10, YWHAE, PPIF, CREB3, GPX1, RTKN2, PARP1, HIF1A, S100A9, CD44, MCL1, TMBIM1, PCGF2, MUL1, PTPMT1, STYXL1, GATA1, PIH1D1, BCL2L2, NOC2L, GNAI2, DIDO1, RPL26, NFE2L2, CAV1, GFRAL, TNF, CASP1, FASTK, ITGA6, E2F1, RIPK1, FAF1, CD74, PAK2, RET, HSPA1B, TNFRSF12A, NFATC4, SNAI2, APPL1, PEA15, IGF1, BAG6, ZDHHC3, ATP5IF1, HMOX1, PTPRC, TMEM102, GSDME, PIK3R1, SGPP1, RIPK3, PDPK1, ERBB3, ITPR1, FGFR3, NGF, SCG2, TIMM50, FYN, PDCD6, IKBKE, RPS27L, TRADD, CDKN1A, HIC1, PSME3, INHBA, PRODH, BMP4, TNFRSF10B, FNIP2, CUL1, CUL5, CXCL12, SOD1, CIDEB, SGMS1, VNN1, BRCA1, ENO1, NGFR, SLC25A5, MLLT11, YWHAG, SOD2, TICAM1, CUL3, RAF1, BTK, CD28, DPF2, PLEKHF1, ZMYND11, CCAR2, ACKR3, TLR3, PPP1R13B, EPHA2, FSTL1, TRIM39, GPER1, HYOU1, SHH, ZNF205, MAGEA3, PPP1CA, LTBR, CASP3, HIPK1, MAP2K5, SERPINE1, CASP10, RNF186, MUC1, ICAM1, BRSK2, DEDD2, SCRT2, PMAIP1, TGFBR1, TIMP3, CTNNA1, CRH, RB1CC1, TRIM32, SKIL, POLB, TNFRSF10C, PRKCA, SRC, CTH, PLAUR, LGALS3, MLH1, BIK, IFI16, BAG5, DELE1, SLC35F6, HGF, FGB, ASAH2, RRP8, FGA, ABL1, DDIT3, NBN, CREB3L1, GNAI3, BCL2L11, SGPL1, SNW1, MFF, IL12A, AEN, QARS1, MAPK9, BBC3, CLU, CASP8AP2, COA8, BNIP3L, CFLAR, OPA1, WNT4, RHOT1, PTEN, RPS3, DAPL1, MAPK8IP2, SST, DNAJC10, NDUFA13, APAF1, P4HB, SHISA5, BCAP31, XBP1, NHERF1, PHIP, DCC, TGFB1, CASP2, INHBB, STK24, IL7, RACK1, EPO, PPARD, LRRK2, THBS1, TRAF7, MSX1, DBH, RB1, JAK2, G0S2, S100A8, CHAC1, FGG, CASP8, EYA1, ERN1, TNFRSF10A, SSTR3, TMEM117, EP300, MMP9, BMP5, ING2, DAB2IP, BAD, NACC2, UBQLN1, PPP3CC, FAM162A, PDX1, GDNF, HIPK2, DNAJA1, DIABLO, DAPK2, ATF3, PINK1, KRT8, BRCA2, HRK, MELK, FIS1, CUL4A, ACAA2, NDUFS3, PLSCR3, AGT, BCL2L1, DAP3, STX4, TRIB3, YBX3, POU4F2, POU4F1, CHEK2, USP28, ZNF622, NKX3-1, NUPR1, IL1A, INCA1, NME5, CASP4, PTPN2, JMY, TERT, ITM2C, TNFAIP3, PERP, CEBPB, PPM1F, NMT1, TMBIM6, DAXX, PARK7, CD14, IFI27L1, GGCT, RELA, CD27, PAK5, EYA2, GATA4, ARL6IP5, EIF2AK3, IL19, BAX, CSNK2A2, TAF9B, DEDD, MAEL, NOX1, NOS3, CRADD, BCL2L12, UACA, PRKCD, LGALS12, TGFB2, IFI27L2, HTT, SIVA1, AKT1, DEPTOR, PLAGL2, HTRA2, PRDX2, CAAP1, BOK, CASP5, TMEM14A, HSPB1, PRKRA, HIP1, BCL10, CX3CL1, FZD9, WWOX, SELENOK, TFPT, IL4, SYVN1, CDKN2D, ANXA6, EDA2R, ZNF385A, TNFRSF25, DAP, TFDP2, DAPK1, STK25, PPP3R1, ATF4, MARCHF7, KRT18, TCF7L2, MIF, PML, CD24, MSH6, USP47, GABARAP, FASLG, PPP2R1B, MAP3K5, CD5, IL2, TICAM2, CD3E, TYROBP, TP63, P2RX4, MOAP1, ARHGEF2, IVNS1ABP, SFRP2, PDIA3, HINT1, DDX3X, BDNF, PSMD10, BMPR1B, RNF34, LY96, BDKRB2, UBE2K, AGTR2, CSF2, AVP, GZMB, ERP29, TXNDC12, NOL3, PRELID1, EYA3, BCL2, TP73, AATF, PIDD1, PYCARD, ERO1A, TNFSF12, HSPA1A, SCN2A, HRAS, TAF9, FAS, VDAC2, FHIT, WDR35, TNFRSF1A, HNRNPK, IL33, SIAH2, TMC8, KDM1A, ATP2A1, NCK1

Column: EHF2-12-2898-s001.xlsx-Supplementary_Table_S1-Unnamed_1
Genes (51): CASP1, GZMB, NOD1, NLRC4, PJVK, CHMP4A, IL18, GSDME, BAX, HMGB1, ELANE, CASP3, GSDMB, TNF, IL1A, CHMP7, GSDMA, CHMP4B, PRKACA, PLCG1, TP63, CHMP4C, IL6, CYCS, NLRP1, NLRP2, CASP9, TIRAP, NLRP3, SCAF11, GSDMC, IRF1, CASP4, GPX4, CASP8, CASP6, NLRP6, IL1B, CHMP3, AIM2, CHMP2A, GSDMD, CHMP6, PYCARD, BAK1, CHMP2B, CASP5, NOD2, TP53, IRF2, NLRP7

Column: EHF2-12-2898-s001.xlsx-Supplementary_Table_S1-Unnamed_2
Genes (87): SLC11A2, G6PD, GSS, CBS, ALOX15, CHAC1, CS, PCBP1, CISD1, PHKG2, ACSL1, FTMT, ACSL5, GLS2, VDAC3, PROM2, ACSL3, HMOX1, ACSF2, RPL8, SLC39A14, DPP4, HSBP1, KEAP1, CRYAB, SLC1A5, PEBP1, ATG5, GCLC, MAP1LC3A, ALOX5, NQO1, AKR1C2, PGD, VDAC2, MAP1LC3C, HSPB1, STEAP3, GCLM, FTH1, TF, EMC2, FDFT1, ATG7, LPCAT3, GPX4, MT1G, NOX1, ALOX12, AKR1C1, IREB2, ABCC1, SQLE, ACACA, BACH1, FTL, CD44, PTGS2, NFE2L2, ZEB1, SLC3A2, CYBB, ACO1, SLC39A8, CARS1, ACSL4, HMGCR, CP, SAT1, AKR1C3, SLC7A11, OTUB1, SLC40A1, NFS1, GOT1, PCBP2, MAP1LC3B, TFRC, PRNP, ATP5MC3, TP53, AIFM2, ACSL6, FANCD2, FADS2, SAT2, NCOA4

Column: EHF2-12-2898-s001.xlsx-Supplementary_Table_S1-Unnamed_3
Genes (14): GLS, FDX1, LIAS, CDKN2A, LIPT1, PDHB, ATP7A, GCSH, SLC31A1, PDHA1, ATP7B, MTF1, DLAT, DLD

Column: EHF2-12-2898-s001.xlsx-Supplementary_Table_S1-Unnamed_4
Genes (365): ATM, CLEC16A, ATP6V0A2, SUPT5H, DNM1L, ABL2, PIK3CA, ATP6V0E2, FLCN, UFM1, WAC, VPS13C, PIP4K2A, ATP6V1H, KAT5, ATP6V1E1, MTCL1, MTOR, UBQLN1, MTMR3, CDK5R1, TSC1, CALCOCO2, MEFV, IL10, PLK2, RHEB, TRIM13, RMC1, TSC2, FYCO1, ADRB2, UCHL1, TEX264, RRAGB, RETREG1, CASP1, ATG101, IL4, ATG2B, EIF4G2, CLU, BAG3, BNIP3, TRIM38, MAPT, LACRT, RRAGD, HSP90AA1, TRIM21, SESN3, IKBKG, HUWE1, FBXW7, TBC1D14, HMGB1, PIK3C2A, PINK1, MAPK3, DAP, MAPK15, CHMP4B, ZC3H12A, CISD2, LRSAM1, RUBCN, HSPB1, USP10, TRIM68, LAMP1, TRIM22, CAPN1, SIRT1, RNF152, WDR81, TMEM150C, GBA1, MAP3K7, PLEKHF1, RALB, BCL2, GSK3B, TRIM6, SPTLC1, PIK3CB, PRKAB1, CASP3, MTCL2, SH3BP4, RAB7A, SREBF1, ATP6V0D1, PRKAB2, TAB2, WDR41, TICAM1, RAB39B, EXOC1, EIF2AK4, FOXK2, LAMTOR1, UBQLN2, HMOX1, AMBRA1, ADRA1A, PHB2, FTL, DEPP1, RAB3GAP1, RAB8A, VPS26A, TMEM39A, TREM2, SH3GLB1, MT3, STUB1, EXOC8, ATG13, EPM2A, ATG5, WIPI2, LZTS1, WDR24, PIP4K2B, TSPO, WASHC1, TRIM34, HGF, SPTLC2, NPC1, MAPK8, HIF1A, LEP, MAP1LC3C, STAT3, LAMTOR3, GPR137B, SMG1, PRKAA2, GAPDH, PRKAG3, HTRA2, SNX32, DDIT3, ATP6V1E2, VPS13D, KIF25, IL10RA, DAPL1, GNAI3, LGALS8, IRGM, CDC37, PRKAG1, PRKAA1, BCL2L11, ATG7, PHF23, MFN2, TAB3, PIK3R2, MAP1LC3A, PRKAG2, MID2, FEZ1, ATP6V1A, GFAP, TOMM7, PRKD1, EIF4G1, TRIM5, DAPK2, AKT1, ATP6V0A1, FOXK1, PSAP, TIGAR, TLK2, TP53INP2, SNX5, TRIM27, TBC1D25, SIRT2, DCN, TMEM39B, ATF6, RB1CC1, VDAC1, ZKSCAN3, SNRNP70, NLRP6, CAMKK2, FOXO1, RNF5, VPS35, ATP6V1G2, NEDD4, HERC1, ITPR1, ATP6V1D, TRIM14, LAMTOR2, TP53INP1, TP53, RUFY4, ATP6V0C, STING1, TRIM8, HTT, CPTP, PJVK, ULK1, USP30, ZMPSTE24, SREBF2, NOD1, CAPNS1, CTSA, USP33, ABL1, LAMTOR5, DRAM2, SESN2, SMCR8, KEAP1, TMEM59, TPCN2, TMEM150B, RRAGA, BECN1, OPTN, DAPK3, PAFAH1B2, NRBP2, MAP1LC3B, ATG14, MTDH, GPR137, MLST8, TPCN1, LRRK2, WDFY3, CSNK2A2, OSBPL7, KAT8, KLHL3, CHMP4A, MFSD8, ATP6V0B, SNCA, PRKACA, TRIML2, RAB3GAP2, ATP13A2, DDRGK1, MTMR9, ERN1, SEC22B, MTCL3, HAX1, POLDIP2, SNX6, CLN3, PARK7, USP36, TRIM65, EEF1A2, ELAPOR1, DHRSX, ACER2, UBQLN4, UBA5, UFC1, LARP1, LAMTOR4, GATA4, LAMP2, SVIP, TRIB3, DAPK1, USP13, STBD1, ATP6V1C2, FBXO7, C9orf72, FEZ2, ATP6V1B2, DRAM1, HSPA8, STK11, CTTN, PIM2, HDAC6, IFNG, UFL1, RETREG3, ATP6V1B1, TBK1, CDK5, NCOA4, EXOC7, ATP6V1C1, SYNPO2, ATG2A, MCL1, PIK3C3, RPTOR, HTR2B, PIP4K2C, FBXL2, VPS26B, MTM1, MET, ATP6V1G1, LAMP3, IFI16, MTMR4, FOXO3, EEF1A1, UVRAG, SCFD1, KDR, RASIP1, DEPDC5, RRAGC, TFEB, BAD, WDR6, SLC38A9, NOD2, SQSTM1, TRIML1, NPRL2, ATP6V0D2, EXOC4, PRKN, LEPR, BMF, QSOX1, PLK3, NUPR1, GPSM1, GSK3A, BOK, FTH1, TMEM150A, HSPB8, FZD5, SESN1, KDM4A, AUP1, ATP6V0E1, PTPN22, PYCARD, ORMDL3, RNF41, EP300, ERCC4, RIPK2, MTMR8, BNIP3L, SCOC, GOLGA2, ROCK1, KLHL22

Column: EHF2-12-2898-s001.xlsx-Supplementary_Table_S1-Unnamed_5
Genes (94): PPID, CHMP2B, FAF1, CHMP7, RIPK1, PLA2G4A, MAPK8, TYK2, TNF, TLR4, STAT5B, VDAC2, IL33, SMPD1, VDAC3, CHMP6, RIPK3, TICAM1, IFNAR2, TNFRSF1A, IL1B, CASP8, HSP90AA1, USP21, CHMP1A, STAT4, MLKL, IFNG, FAS, SQSTM1, CYBB, STAT2, CHMP2A, IRF9, AIFM1, BIRC2, RBCK1, CHMP4B, STAT6, RNF31, ALOX15, JAK1, GLUD1, TRADD, JAK3, XIAP, PPIA, IFNGR1, CYLD, IL1A, FASLG, JAK2, BAX, TNFAIP3, DNM1L, CAPN1, VPS4A, STAT1, IFNB1, BID, STAT3, IFNGR2, TNFSF10, PGAM5, ZBP1, TRAF5, CHMP4A, TNFRSF10A, SHARPIN, SPATA2, PARP1, TRPM7, CHMP4C, TNFRSF10B, BIRC3, EIF2AK2, CAMK2B, CAPN2, FADD, IFNAR1, STAT5A, TLR3, CASP1, HMGB1, NLRP3, FTL, TRAF2, PYCARD, CFLAR, FTH1, CHMP5, GLUD2, BCL2, VDAC1

Column: EHF2-12-2898-s001.xlsx-Supplementary_Table_S1-Unnamed_6
Genes (6): AIFM1, RNF146, ADPRS, OGG1, MIF, HSPA1A

Column: EHF2-12-2898-s001.xlsx-Supplementary_Table_S1-Unnamed_7
Genes (12): ATG5, CTNNA1, CYBB, UVRAG, RHOA, CDC42, RUBCN, RNF146, BECN1, ATG7, CDH1, MYH14

Column: EHF2-12-2898-s001.xlsx-Supplementary_Table_S1-Unnamed_8
Genes (7): ELANE, MPO, SLC8A1, MMP1, CAMP, MIA, PADI4

Column: EHF2-12-2898-s001.xlsx-Supplementary_Table_S1-Unnamed_9
Genes (219): VAMP7, AP1S3, SLC17A5, LAPTM4A, PDPK1, ATP6V0A1, PLA2G3, M6PR, CLU, RUBCNL, CPLX2, LAMP2, ASAH1, SGSH, CTSW, NDEL1, TFEB, IL13, AP3B1, SYK, CTSZ, BORCS5, IGF2R, SORL1, AP1M1, STXBP1, SPHK2, LAT, ACP2, GLB1, AGA, MAP6, HDAC6, GALC, CD63, CD68, CD164, CHGA, HMOX1, ZFYVE16, MAN2B1, NCOA4, AP4E1, HEXB, PSAPL1, GCC2, MYH9, AP3S1, FTH1, CD84, MFSD8, AP3M1, ARL8B, ATP13A2, AP1B1, GNPTAB, CLTC, ATP6V0A4, CLN5, ARF1, GLA, GNS, GGA3, UNC13D, ATP6AP1, DEF8, PTGDS, BLOC1S1, SNAP23, PIK3CD, TMEM106B, LAPTM5, AP4S1, CTSH, MILR1, KIT, NAGLU, PTGDR, HYAL1, CTSL, AP3D1, ARSG, CTSK, LGMN, IDS, SLC11A2, GUSB, FGR, ENTPD4, ATP6V0D1, GBA1, ACP5, RAB34, BLOC1S2, GNPTG, HGS, SYTL4, SNAPIN, NAGPA, GALNS, CTSS, CBL, GATA2, CTSV, CLN3, CTSF, CD300A, CTSD, ARSB, AP1S1, PLEKHM2, NPC1, BORCS6, CTSG, MAP1LC3A, HGSNAT, NEDD4, AP1M2, PIK3CG, CTSE, RAB7A, MT3, VPS33A, AP4B1, FTL, AP3B2, CTSC, NPC2, FES, VPS4A, SQSTM1, ATP6V0C, AP1S2, NAPSA, DNASE2B, LRRK2, FOXF1, SORT1, ATP6V0D2, AP4M1, FER, LAMP1, RAC2, PIK3C3, KXD1, GM2A, LAMTOR1, ADGRE2, MANBA, SPAG9, PLA2G15, BTK, IL4R, VPS33B, PIP4K2B, TSLIG3A, CLTB, AP3S2, AP3M2, LAMP3, LYN, PIP4K2A, GGA1, ABCA2, RAB3A, FLCN, SNX16, SMPD1, LAT2, SNX4, GGA2, TCIRG1, NR4A3, LGALS9, ATP6V1H, SUMF1, HPS6, DNASE2, IDUA, PIP4P1, SCARB2, S100A13, CTSB, ABCB9, LAPTM4B, IL13RA2, ARSA, NEU1, PPT2, BLK, HEXA, IL4, ATP6V0B, CLTCL1, CTSA, MRGPRX2, CTNS, PPT1, FERRY3, CLNK, ATP6V0A2, MCOLN1, ATP10B, KIF1B, FUCA1, STXBP2, PSAP, CTSO, GAB2, GAA, LIPA, AP1G1, HSPA8, NAGA, TPP1, CLTA, PLEKHM1, SLC11A1, VAMP8

Column: EHF2-12-2898-s001.xlsx-Supplementary_Table_S1-Unnamed_10
Genes (6): NFKB1, IKBKB, RELA, CA9, IKBKG, CHUK

Column: EHF2-12-2898-s001.xlsx-Supplementary_Table_S1-Unnamed_12
Genes (890): GARNL3, MPND, SCN2B, FAM124A, ZBTB8A, ZNF23, GSTA5, NAV1, AGBL3, ARL3, TMEM44, MED16, NOL8, MMD2, CNTRL, CST7, ZNF296, HDGFL1, TNPO3, PLSCR4, ADAM15, CDKN2AIP, C1orf74, NECAP1, SIRT7, RABL3, NEK11, H2BC3, CFDP1, H4C16, CCDC30, ARSD, DDX52, ZNF678, RAVER1, SLC17A3, IMPG2, BBOF1, LSM4, JDP2, SERPINB1, CTBP1, NOP10, LIX1, RPS21, ITGB8, STMN3, WDR20, FRG1, MSH6, RER1, FGF3, BPI, CST9L, FNDC11, WFDC3, CFAP100, NRBP1, SBF2, IFNA7, CYLC2, ASB10, UBP1, SS18, TAGLN, ZDHHC4, TMEM102, SEMA3D, GINS1, ZC3H7B, ATP7B, PCLO, USP18, TRPT1, HYCC1, TFAP2C, AP3B1, NGLY1, CCNE1, CACNA1C, SND1, TRHR, AP1G1, ACACB, ASB9, ZNF180, DDX1, KLHL10, STK3, CWC22, TRA2A, H3C2, TGIF1, MRPL4, OR1A1, TXNRD1, DPP7, POMZP3, H3C6, WNT9A, MYPN, ZNF547, STPG2, TCEA3, TMED1, TMED4, RRM2, CORO1C, MICU2, ZNF639, EBP, NKRF, ATP5MG, ANOS1, AMACR, HOXD9, RPS11, B4GALT3, IL2, AMZ2, RESF1, ARHGAP12, MYRIP, AKAP14, PSMB4, CYB5B, TMEM177, PDZK1, TMPRSS4, PRKAG2, SULF1, SLC29A3, RNF26, CENPH, SOAT2, LYPD4, CENPO, LRRC7, LAPTM5, ATP1A3, NFIC, DIS3L2, PROX1, OR51I2, CCDC184, CCDC149, NOP16, TAL2, HLA-B, UBE2D2, RAP1B, C16orf96, FANCG, EIF6, GALNTL6, SPCS2, TM2D2, TMPRSS3, COG5, ACAP2, FZD1, RAB4A, TNFAIP2, MAP1LC3B, ELMO3, RTF1, CENPW, UBE2E1, TNN, TMEM270, HSP90AB1, TTC4, ADAM22, KRTAP10-4, SLC52A2, HOXB13, PRKG2, SAV1, SECISBP2L, C8B, CAPSL, CFAP65, LAMTOR1, GPC1, OBP2A, UTS2B, ACTR1A, ALDH3A2, LHFPL3, HSPB7, LMOD1, JUP, ACADVL, PF4, FBXW12, HNRNPA1, ZPR1, ZNF653, FOSB, ZNF280A, AFF1, TIMM17B, C12orf75, FAM219B, PEX14, MTPN, IGF2BP2, NFATC4, EXOC7, ACOT2, CYP2R1, XPOT, MAP2, PFDN2, LRRC32, PFKFB3, KRTAP10-9, FBXW5, PGLYRP4, SCRN1, EXOC1, SNRPB2, ZNF484, PEX12, ENGASE, IFI35, GSK3B, KRCC1, POU4F1, SYT5, THSD7B, TCF4, CCL7, CXCL13, EGFL6, KRTAP4-3, TAPT1, ICOSLG, MAGED1, NOB1, TXN, ZRANB1, ZNF10, PHGDH, WDR70, SLC7A6OS, CHD1L, ZBTB44, OR2M5, NRROS, PLEKHO1, TADA2A, ARC, GABRG3, CEP192, DHX15, AFTPH, SAT2, SCAMP4, TCEAL9, WDR87, NOL4L, LRBA, COG2, PGRMC2, FAM186A, MAP3K1, GABPB2, LEPROTL1, TBC1D14, ABCG1, FAM217A, PRKCSH, CNTNAP1, APIP, CDT1, MUC22, CEP85L, KGD4, IL6ST, REG3A, EBLN1, VCP, FEM1A, ZNF419, RFC2, PYM1, ZNF506, SACK1E, UCHL1, SLC25A23, EIF4EBP3, SFN, ZNF181, ATRX, FEM1C, SERPINA3, FAM161A, REC114, TARM1, EIF3F, ATG13, PSMA6, PMVK, SLCO1C1, STK16, ZNF446, LACC1, CES3, KCNJ6, CHLSN, FDXACB1, IPO9, ZNF407, SKA1, DPYS, TMEM168, ENDOV, CORO2B, B2M, PTGR2, ZBED4, RD3L, BFAR, AGXT2, HCAR3, NPTN, TPI1, CTLA4, KCNMB2, TBC1D13, ZNF697, F7, DYNC1H1, GPX4, ATP6AP1, KBTBD4, MC4R, ZNF20, LYPD3, SFI1, PIK3CD, NME2, HM13, NTN1, ABCC12, EVI2B, ATAD3A, POLR1D, CDK6, NKTR, PLD3, DTNB, INHBC, TOMM5, SLC46A3, TMX2, DIXDC1, POLR1B, CHST4, FUBP1, FBXW11, PEX16, PIK3IP1, SPO11, IL1RAP, SAP30BP, RPS3A, SH2D2A, CMAS, UBL4B, TXNDC9, VPS18, ATP5IF1, IQCK, RPRD1A, CENPL, DDN, ZNF317, STK17A, HS6ST2, AKT2, NCBP3, SPINT3, CACFD1, KLHL11, CEPT1, SLFN14, PIGW, PKIA, AQP6, ATP6V0A2, ACSM5, RNPS1, MACO1, OSCAR, H2AC20, NIFK, SLC3A2, CCL8, HCN1, RAB37, MIP, DEFB119, ITGB4, SLAIN2, ZNF766, CIB4, SLC39A5, MGAT2, GAPT, CYLC1, MS4A13, CDC42BPA, TMEM97, H3-3B, STK32C, EDF1, PSMB6, HEXD, GDPD1, DAZAP1, PEX6, TAF9, IDH2, PDCD6, CBY3, MLLT10, SEC14L6, RBMS2, CDYL, ARHGAP31, PDE5A, UBXN2A, SLC1A6, CYB561D1, FNDC3B, RTL5, POLR2C, OR52N1, ADM, WDR7, FABP12, DNMT1, TRIM69, EID1, MXD3, IGSF9, FOLR3, NCKAP1, FAM120B, ANTXR1, BCL2L2, NAPB, GRHPR, PRKD1, ALKAL1, PLAAT1, IWS1, MPZ, PRELID1, CER1, ASB6, NECAB2, DPPA5, LSM5, H2AC7, PIGK, SLC8A3, RPP14, ADAM17, KRT222, KLF1, MSX1, USP19, GTF3C3, ANKRD39, CCDC70, DOK4, TOX4, TYROBP, TMEM101, ART1, ESPNL, PLPBP, IQGAP2, CPM, TRIB1, TMEM88, MED25, SPHKAP, FMO3, RFWD3, LAX1, CNIH4, PWP2, ANO8, ST6GALNAC3, NCAPH, MYOZ3, EFCC1, HIGD2B, PNN, MDP1, ATP6V1A, MIMS1, ZNF865, TMCO5A, KLF3, IFI27L2, PEX5L, CRCP, UBAC1, RSPH3, GEMIN2, PELI2, DET1, TSR1, SMIM9, SEMA5B, KRTAP20-3, ZFP30, LSM7, PIGL, SESN1, FAM186B, GML, H3C1, SYCP1, CASP14, SNRK, KRT78, CEP295, SRSF6, PRPF3, APBA1, CD79A, APOL4, SHISA6, CIMAP3, MEGF8, FIMP1, ZCCHC4, RRP12, AFF2, GGA3, FAM86B1, C20orf202, PLEKHA5, TTLL11, ISG20, SERPINA4, SLC25A38, AQR, NMNAT2, CERT1, WDFY1, GRPEL1, RNF32, COL4A3, NUTF2, FBXL2, NIPSNAP2, UTP25, CLDN18, RGS6, COPE, MYH14, M6PR, VBP1, PARD3, AK5, ZNF160, IFT88, CCDC158, NRARP, RNF14, ADGRA3, ZNF691, JKAMP, DEFB108B, R3HCC1L, PCYOX1, SUPT16H, DDIT4, FAM163B, RUVBL2, EMILIN3, LTB, CIMIP2A, H2BC14, RAB9B, UCMA, TMPRSS11D, PAPSS1, ZNF606, ZNF155, DCN, TNXB, OR1G1, POLE2, TM2D3, GATA5, GATD3, GTF2H1, ADGRB3, RPLP0, HS3ST3A1, IGF2R, EPM2AIP1, WFDC1, MSANTD2, STAT3, GTF2F1, SDE2, KIAA0232, MROH2B, RNF220, SMYD2, KRT72, TOMM6, MAPK8IP1, KATNBL1, OR1N2, AP1M1, SDR42E1, SCGB3A2, TMC4, RBM34, SYNE2, RPS12, CCT6A, MBOAT2, TGFBR2, SPTSSA, MTHFS, OR10AD1, TSSC4, ZDHHC23, AMPD1, DCLRE1C, H2AC4, MBOAT1, CALB1, TBX18, CD200R1, ANKHD1-EIF4EBP3, TMEM219, CENPI, PDAP1, ANTXR2, UQCRB, TAX1BP3, GRN, CEP15, THAP12, PRRG1, LRRK1, OR9Q2, TWIST2, DHRS11, TNC, TTF2, GRAMD1A, RADX, ATXN1L, PKD2, RBMX2, FBXW10B, YPEL1, FBXL20, RBBP7, LAIR1, EIF4B, SLC7A11, MTMR2, GDPD3, NT5M, BHMT2, KRT83, PKIB, TRIM47, SAXO5, GDI1, NUP133, ANKRD16, ZEB1, NUP43, TNFSF10, SNN, SERPINE2, EFCAB7, URB2, RNASE2, TEAD2, SLC35E3, PLD2, SRRM5, TNFRSF17, UGDH, FAM89B, ZNF449, TLE4, KICS2, PCDHGA5, MSH3, CIRBP, WFDC8, CDK18, MAS1L, ERVV-2, MED12, P4HA3, RANBP3, METTL13, ITPA, OCA2, CPZ, NRF1, DDX5, ZNF182, HACL1, LEFTY1, SARM1, CFAP157, CDC25B, FOXP4, C9orf72, ZMAT1, C7orf57, KDR, MTMR4, VPS35, ZNF543, RNASE13, IFI44, LONRF1, AFAP1, TSACC, STMN4, SIAE, CTIF, MTURN, SLC6A1, SQLE, LTA, RETNLB, ATP5MGL, OSCP1, BACH2, ELF2, ZNF749, DHRS13, ADGRL4, ANGPTL6, NXT1, ZNF565, GTF2E2, ATP5MK, DEGS1, BCLAF1, CISD1, NDST1, BTG2, INF2, MTRES1, GPR88, GNG12, NSF, TCF20, LILRA2, APEX2, OLFM1, SNX10, SMAD4, CSNK2B, ADD1, LRRC10, CHRNA5, CDC23, BANF2, AKIRIN1, EXT1, TNMD, CLIP2, RAB2A, EBI3, CFAP418, AEN, CFAP73, ITGAE, KATNAL2, TTLL2, JUN, YARS1, CCNC, ZNF280D, GDAP2, PRKACA, APRT, ZNF221, TNRC6B, CLIC5, SGCD, H4C1, RAD23B, HOXA2, KRT73, PSD3, CCT5, CCDC61, ZFTRAF1, TOMM22, SCN11A, PDC, NPC1, EML6, OR8B12, OPRPN, LPCAT3, KLHL28, GLO1, PNPLA1, UBE3C, TMEM41A, SNX12, LMO7, GPR61, UBAC2, DIP2B, ECI1, CCM2, RAB32, KIF7, DHODH, NALF2, ZFP62, INPP4A, ZCCHC14, DND1, RPL36A, MCPH1, DIS3L, UNC50, TAS2R41, PSME1, ZFP90, SPATA21, LIPH, LRP5, GP9, ELL3, GPR15, WDR44, SERPINE3, PRMT3, BCAS3, TM9SF4, OR6C74, DCAF13, GNAT2, TTC17, CA11, PTGES3L-AARSD1, KIF18A, CERS3, SLC35G2, TCTN3, STAM2, HNRNPR, ARHGEF7, TRAF1, GRB2, MAT2A, ADAMTSL3, OSGIN2, HLCS, KCTD19, RRP1, HEXB, GAR1, ANKLE2, POFUT1, TEX47, RPN1, CGREF1, PAK1IP1, DDI1, UBR4, NSMF

Column: EHF2-12-2898-s001.xlsx-Supplementary_Table_S3-Supplementary_Table_S3_Identification_of_key_HF_genes
Genes (323): CHL1, KLHDC1, PSAT1, IQSEC3, NDFIP1, ARMCX1, RPS11, USP32, PEX12, TOB1, H3-3A, ASRGL1, TRPA1, RNF146, SLC44A5, TOMM20, AKT1S1, BMP2, CADPS2, CCL22, NREP, TSPYL1, PPHLN1, CYRIB, CD248, RBM48, RANBP2, CEP290, SPOPL, SPATA24, DBR1, C4orf46, EPN1, RASGRF2, SCN3B, NAP1L2, CD276, SDE2, EIF1, EIF4G2, ADAM12, GATM, KLHDC8B, TCFL5, DENND6A, RIOX2, CRACDL, SPIN1, PIP4P2, CACNB3, TOR1AIP1, HES5, CHD1L, IMPACT, CBLL1, ITM2B, TSPAN31, PNRC1, TAGAP, CPEB4, RRAGB, PDE3B, TBCC, DHX57, STX2, S1PR3, TLK1, DAZAP1, RANGRF, YTHDC1, PPP1R14B, HSP90AB1, PEX1, RNF114, SENP6, PUM2, KLHL40, PLPPR5, FMR1, EIF1B, ADAP1, ZFX, RP9, SCARA5, SLFNL1, STYX, KLF9, FBXL4, VIPAS39, PAPOLG, MEFV, SMIM12, TOGARAM1, STRN3, B3GALNT1, CLDN11, DHRSX, IARS1, UBQLN1, WASF3, DNAJA2, LMOD2, MEX3C, IBTK, TRIL, RLN2, SGK1, DUSP22, KIAA1191, FRMD4B, USP51, DCTN4, DPP6, PLAT, RTF1, NME8, TGFBR3, ZNF770, ZNRF1, UBL3, DCBLD2, NETO2, ULBP2, GXYLT1, SMARCA5, PRKAB1, SPART, GAS7, OTP, MRPS30, GADD45A, KANSL1L, RBP1, HIVEP1, TCTA, MACO1, TCF3, UPRT, IKZF5, SUPT7L, TMOD2, ELAVL3, TUBA4A, UROD, NEGR1, ASMTL, ACSL4, ZNF41, PTCD2, HSF4, TRAFD1, N4BP2L1, MMD, DNAJC13, LRRC8B, THRB, MAP2K5, UBASH3B, CDKN1B, RSPRY1, CCP110, R3HCC1, LRP11, GANC, ZNF57, PXK, TTC4, SOCS2, EXOC8, PHOSPHO2, AAGAB, SEZ6L, ICE2, APPL1, FGF1, EEA1, TTC5, ZNF529, EOMES, ZNF471, SMCHD1, KCNA7, ZNF197, BCAR3, PSIP1, AKIP1, YTHDF3, MEOX1, CIMIP6, USP46, TRMT1L, MCPH1, NRG3, BMS1, ARHGAP44, SLAIN2, DONSON, AMPH, LGI2, ZNF844, BOD1L1, ADAMTS12, KCNK3, FADS3, ENDOV, XIRP2, GPAM, STARD4, COMMD7, GRK3, MPHOSPH8, TRNAU1AP, MPDZ, CPOX, SEC24B, ZBTB42, CASP8AP2, PSMF1, ANP32A, BARD1, BPHL, RIN2, ZMYM1, PPID, TMEM209, GRM5, CSRNP3, TXNIP, TMEM123, USP4, ELMO1, B4GALT4, TOP2B, GRAMD2B, SQLE, SAV1, NPTX2, THAP10, UBFD1, DOK4, PNPLA5, CAPN7, CFD, GCC2, RBL2, ANKRD36, TMED3, DHCR24, ZNF79, CENPM, ICE1, DCAF16, ELMO2, CCDC186, UBE2E2, XPA, PPP3CB, MYO1E, ZNF347, TOLLIP, DNAJB6, NET1, YPEL2, B3GALT6, NPR3, CCDC121, LMX1B, HNRNPF, MRPS26, IDS, RBP7, NEK4, MED17, PDGFC, MYDGF, B4GALT5, SIRT1, KCNE3, TIMELESS, CSTPP1, MNS1, SLC46A3, TRAPPC8, C2, NUP160, RAD21, CARD19, GLRB, MAOA, LCLAT1, WDR48, TRIM5, MIGA1, PPP4R1, TTLL2, RNF20, GHR, C19orf81, TERF1, ADAM19, C5orf22, ZMYM4, LGALSL, UNK, FUBP3, RRM1, LDHA, URGCP, ZNF268, TRMT5, FGF8, SUDS3, ARFGEF1, SOCS4, PLCXD3, CCNA2, TFCP2, LMBR1, EIF4B, LMO4, FAM117B, ARHGEF9, LIFR

Column: EHF2-12-2898-s001.xlsx-Supplementary_Table_S3-Unnamed_1
Genes (309): CCL2, QTRT1, HCRTR2, CARMIL3, CXCR2, RALYL, NME3, GAP43, PRELP, FBXL15, TNNT1, IL17RB, FNDC1, CCR8, XKR4, CCL5, ADGB, WNT8B, AKAP4, TMEM8B, SFRP4, PRDM9, CFC1B, LRRC23, MAS1L, CCDC178, STOML3, MROH6, PPBP, CCDC102A, NLRX1, SNX31, HSPB6, NMU, GCNT3, POP1, PCK1, UCN2, CRB2, IGSF21, CLEC4G, CDH12, TRAPPC6A, CORT, GCGR, REEP6, KCNN3, EPCAM, PMCH, SLC25A34, THBS4, C10orf71, IL18RAP, CXCR3, SERPINE1, BEX1, FBXL22, S100A9, YPEL1, IDO1, TNFRSF11B, ZNF581, ADA2, C1orf105, NRK, GRID2, SEL1L2, OGDHL, BTN1A1, TRRAP, FPR1, IRF2BP1, LMO3, C5orf46, CD3D, OTOS, ABCD2, SMOC2, PIK3R1, HINT3, LMNTD1, IL17D, GCG, CCL17, ZNF385B, SELE, ABRA, CAPN12, FTHL17, DYNLT5, CXorf65, FMO3, LRP2BP, IL12A, HBB, CCN2, LMOD1, ATXN3L, LRRC45, MOG, FZD7, CLSTN2, NECAB1, KLRB1, ANKZF1, H2BC11, SLCO1B1, IL36B, MYOT, RARRES1, FBXO40, PDZRN4, C11orf65, PTX3, CLASRP, CABP2, SEMG1, OMD, C12orf75, TMEM158, MFAP4, EPHX2, ADGRG7, APLP1, ARFGEF3, PRM3, NFE2L1, ZNF705G, MCF2L2, PBK, WNT5A, KRTAP2-1, PENK, IZUMO2, ANKRD13A, CCL21, ESM1, FCN3, TMEM200A, CD1D, KRT12, COMP, ZNF575, SRRM5, ANTKMT, CD2, YPEL3, COL8A1, HOPX, SHCBP1L, GZMK, C14orf132, KLRC4, GALNT14, BPIFA1, KCNT2, SLC25A31, MRAP2, SUSD5, ARHGAP36, RARRES2, CFP, CLIP3, RASGRP1, IFNK, MSTN, NPPA, FAM167B, ADAMTS9, ASCC2, LOC728392, SF3A2, EDN2, LHFPL5, NPPB, H1-3, LDOC1, CDK5, FCGBP, SLC22A9, SLN, GNLY, ADAMTSL5, MCOLN2, GDF10, CDC7, CTCFL, CRYM, FOSL1, ARL4A, SLC2A4, PCDHGA8, SERPINA3, SPINK1, IZUMO1, DHRS7C, TGM7, SLCO6A1, HSPA2, PLIN2, LSAMP, TMEM54, PDE2A, TNMD, GKN2, CYP46A1, DDI1, KIT, GAB2, GK3, SPTBN5, TFRC, FIBIN, PCDH19, RNASE2, RPGRIP1, NPBWR1, IL2RB, NUBP2, OVOL3, FOXD1, ACSM3, TUBB6, ARHGAP11A, UCHL1, SLC26A6, NR0B2, OLIG3, RBP4, DIPK1C, ZNF154, IGFBP3, RXRG, HOGA1, CHRDL1, XRCC4, BEND5, PCSK1, PLIN1, HTR2B, CHD5, PF4V1, PLPP2, CFH, TRDN, RAD54L, PI16, CXorf58, B9D2, OTX2, FAM216B, VMP1, ZFP2, CA3, ANHX, P3H2, XG, MME, DRD1, KIR2DL3, LY75, SLC2A10, LTC4S, DLX3, NUF2, MSS51, PLA1A, CENPA, LTBP2, PRC1, FBXL2, CD69, SCN2B, HS3ST3A1, ADIPOQ, BSG, CP, CHAC2, RASGEF1C, SPP1, LMCD1, MGARP, BTBD8, GPC5, MC4R, PNP, CD14, OR51I2, RGS9BP, LTF, GNG8, IL6, TCP11, TLR2, HRC, TUBB2B, CD19, GK2, CDCA2, NAGPA, S100A8, GPR87, IL13RA2, ITGBL1, KRT18, KIR2DL5A, MELK, ETNPPL, JCHAIN

Column: EHF2-12-2898-s001.xlsx-Supplementary_Table_S3-Unnamed_2
Genes (65): APOD, CYS1, SLC22A4, GPC3, CD24, PRMT7, SLC25A41, LRRK2, SCN3A, NLRP6, SLCO5A1, NAP1L3, BMP4, HSD17B8, LAD1, CRELD1, NOD2, STAT4, NGFR, ENPP5, MTURN, RPS4Y1, SCUBE2, DDX3Y, CRACD, ICAM5, CREB3L3, EIF1AY, DHRS11, ZFP57, DSC1, RAD9B, TMEM190, LIPG, GDF9, HOXD9, ZMYND12, C16orf89, ENAM, DNAJC17, RPLP2, BUB1B, MAMDC2, TOGARAM2, ZCCHC13, CHST10, KDM5D, ZBED8, IRF6, HMGN2, ZFY, LDLR, SLC16A9, DNMT3L, RERGL, BBS9, TM7SF2, CFAP61, ZNF579, CFAP161, UTY, GTF2I, CCDC191, MYH6, USP9Y

Column: EHF2-12-2898-s001.xlsx-Supplementary_Table_S4-Supplementary_Table_S4_Candidate_genes_identified_by_the_LASSO_algorithm
Genes (7): LRRK2, NGFR, STAT4, BMP4, DHRS11, CD24, NOD2
